Paper: PMC5771479
Source: Rummagene, which extracts columns of genes from supplementary tables. Genes are given as human symbols even where the study used another organism, and not in the table's order.

Column: v1.xml-Table_3-Gene
Genes (15): CHRNA1, CHRNA2, CHRNA3, CHRNA4, CHRNA5, CHRNA6, CHRNA7, CHRNA9, CHRNB1, CHRNB2, CHRNB3, CHRNB4, CHRND, CHRNE, CHRNG
